Paper: PMC8267158
Source: Rummagene, which extracts columns of genes from supplementary tables. Genes are given as human symbols even where the study used another organism, and not in the table's order.

Column: CAM4-10-4437-s006.docx-0-Gene_Attribute
Caption: to bladder cancer patients' overall survival (|hazard ratio| > 1, p < 0.05; Table **S2**)  Table S2  Click here for additional data file
Genes (7): EPCAM, ICAM5, NCAM1, DSCAM, CERCAM, MCAM, NCAM2
